Source: Rummagene, which extracts columns of genes from supplementary tables. Genes are given as human symbols even where the study used another organism, and not in the table's order.

Genes (7): NEFL, SOX2, GAPDH, MIXL1, PAX6, NANOG, GATA2
Column: ijsc-12-240.nxml--Target_genes
Caption: s, and 60°C for 1 min. The primers used for real-time PCR were in **Table 1**  Sequences of primers used for quantitative real-time PCRForwardOCT3/4NANOGSOX2SCL/TAL1GATA2C/EBP1αBRACHYURYMIXL1PAX6NF68NeuroDGAPDH

Paper: PMC6657937
